Paper: PMC12881662
Gene lists read by software from the paper's tables and supplementary files (Rummagene). Names were converted to human gene symbols, whatever the organism studied; row order is not kept.

Column: LSA-2025-03352.nxml-Table_5-Gene
Genes (9): APOBEC3A APOBEC3B APOBEC3C APOBEC3D APOBEC3F APOBEC3G APOBEC3H CNOT4 PUM1
